Paper: PMC3681850
Gene lists read by software from the paper's tables and supplementary files (Rummagene). Names were converted to human gene symbols, whatever the organism studied; row order is not kept.

Column: pone.0064260.s002.docx-0-Gene
Caption: were labeled with FAM and TAMRA at the 5′ end and 3′ end, respectively (**Table S1**)  Sequences of primer and probes used in this study. (DOCX)  Click here for additional data file
Genes (8): B2M, EGFR, FGFR1, GAPDH, HMBS, HPRT1, KDR, SDHA
